Gene lists read by software from the paper's tables and supplementary files (Rummagene). Names were converted to human gene symbols, whatever the organism studied; row order is not kept.

Genes (27): ACP6 ADARB1 CCSER2 CFAP44 CSNK1G1 DIAPH1 EYA3 FOXP1 HSPB6 IQCK KATNAL1 LDB2 MCC MLF2 PRDM5 PTPRM RNF213 SIRT5 SPI1 SUSD1 TATDN3 TMEM131L TMEM39B TTLL5 TULP4 UGGT2 ZCCHC17
Column: ijgm-15-5579.nxml--Gene_Symbol
Caption: and 10 downregulated circRNAs were significantly differentially expressed between the tumour and normal tissues (**Table 2**)  Differentially Expressed circRNAs Between LUAD Tumour Tissues and Patient-Matched Normal Lung TissuesCSNK1G1RNF213HSPB6SUSD1UGGT2TMEM39BTATDN3CCSER2MLF2PTPRMTTLL5IQCKKIAA0922TULP4DIAPH1CFAP44KATNAL1PRDM5MCCACP6ADARB1FOXP1LDB2SIRT5SPI1ZCCHC17EYA3

Paper: PMC9191692
